Paper: PMC4102255
Source: Rummagene, which extracts columns of genes from supplementary tables. Genes are given as human symbols even where the study used another organism, and not in the table's order.

Column: 1755-8794-7-21.nxml--Nearest_genes
Caption: risk, we found no statistically significant CpG probes associated with OS following EOC (Table **3**)  CpG sites associated with overall survival following EOC (p < 10 -3 )GABREACOT13RNF167MT1XADORA2BITPR1C21orf84/ABLIM3
Genes (7): ABLIM3, ADORA2B, ITPR1, ACOT13, MT1X, GABRE, RNF167
